Paper: PMC11405820
Source: Rummagene, which extracts columns of genes from supplementary tables. Genes are given as human symbols even where the study used another organism, and not in the table's order.

Column: mmc1.docx-0-Gene_Protein
Genes (18): A4GALT B3GALT4 B3GNT5 B4GALNT1 B4GALT5 B4GALT6 CDH1 CDH2 GAPDH HEXA HEXB NEU3 PARP1 ST3GAL5 ST8SIA1 ST8SIA5 TACSTD2 ZEB1
